Paper: PMC7564583
Source: Rummagene, which extracts columns of genes from supplementary tables. Genes are given as human symbols even where the study used another organism, and not in the table's order.

Column: cancers-12-02430.nxml--Protein
Caption: MM tumors from patients, sarcomatoid versus epithelioid subtypes. The main findings are summarized in **Table 1**  Summary of proteomics biomarkers of MM invasiveness and carcinogenesis. Abundance changes: + p < 0.05; - ns (p > 0.09); (+) tendency (0.05 < p < 0.09)CAPGFABP4LAMB2PARP1NSFIMDH2ANXA5VAT1SBP1COX2SC22BFINCRAB31DPYL3LRC59LTOR1TPM3ERP29PRAF3IDH3AFRIL1VATB2RS18EHD2SEPT7ALBUHBAHBB
Genes (18): TPM3, FABP4, LAMB2, MT-CO2, NSF, ARL6IP5, HBB, ERP29, CAPG, EHD2, PARP1, IDH3A, RAB31, ANXA5, VAT1, SEPTIN7, FN1, SCN2A
